Source: Rummagene, which extracts columns of genes from supplementary tables. Genes are given as human symbols even where the study used another organism, and not in the table's order.

Genes (5): RPS13, RPS15, RPS16, RPS17, RPS18
Column: ic4c05156_si_001.pdf-1-S10

Paper: PMC11979884
